Gene lists read by software from the paper's tables and supplementary files (Rummagene). Names were converted to human gene symbols, whatever the organism studied; row order is not kept.

Genes (9): SERPING1, S100A10, IL10, IL22, CCL2, EMP1, PTX3, GAPDH, CFB
Column: brainsci-13-00733.nxml--Genes
Caption: gene expression to GAPDH. The primer sequences used in this study are listed in **Table 1**  Sequences of primers in qRT-PCRGAPDHCFBH2-T23SERPING1S100A10EMP1PTX3IL-1βTNF-αCCL2IL-10IL-22

Paper: PMC10216483
